Paper: PMC10196320
Gene lists read by software from the paper's tables and supplementary files (Rummagene). Names were converted to human gene symbols, whatever the organism studied; row order is not kept.

Column: 12931_2023_2438_MOESM7_ESM.xlsx-Sheet1-Unnamed_2
Caption: Serum cotinine was associated with the Turquoise module in both e-cigarette users (R = 0.**7**)  Supplementary Table 7
Genes (16): CD80, CHRNA2, COL19A1, CTTN, EGF, GSTM2, LRTOMT, NEFH, PCYT1B, POLR2K, PPM1H, SF3B6, SLC6A12, THBS1, UGT2B17, WARS1

Column: 12931_2023_2438_MOESM4_ESM.xlsx-Sheet1-Unnamed_3
Caption: three-group comparison (Likelihood Ratio Test [LRT]) showed 16 differentially expressed genes (DEGs) (Supplemental Table **4**)  Supplementary Table 4
Genes (870): ABHD6, ABI3, ACACA, ACAD8, ACE, ACKR3, ACO1, ACOD1, ACOT11, ACOT7, ACP5, ACRBP, ACSL1, ACTN1, ACY3, ADAMTS15, ADGRB3, ADGRE1, ADI1, ADK, ADORA2B, AGR2, AHRR, AIF1, AK1, AK5, AK8, AKR1B10, AKR1C3, AKT1, ALDH18A1, ALDH2, ALDH3A1, ALOX12, ALOX15B, ANGPTL6, ANKS6, ANXA11, AOAH, AOC3, APMAP, APOC1, APP, ARHGAP20, ARHGAP24, ARHGEF10, ARHGEF28, ARHGEF35, ARHGEF5, ARHGEF6, ARMH1, ASAP1, ASAP2, ATF5, ATP1B2, ATP2B4, ATP6V0D2, ATP9A, AWAT2, AXIN2, B2M, BACE2, BAHCC1, BAIAP2, BCL11A, BCL2L1, BCL9L, BCR, BDH1, BEX5, BICDL1, BMP2K, BPIFB1, BST1, BUB1, BUB1B, C1QC, C1QTNF12, C2, C2CD2L, C3, CA12, CAB39L, CABIN1, CALD1, CALHM6, CALU, CAMK1, CAMP, CARD14, CASZ1, CATSPER1, CCDC102B, CCDC126, CCDC144A, CCDC18, CCDC85B, CCL13, CCL15, CCL2, CCL24, CCL4, CCL4L2, CCL5, CCL7, CCM2L, CCN4, CCNA2, CCND2, CCND3, CCR6, CD101, CD109, CD163L1, CD1A, CD1B, CD2, CD207, CD209, CD226, CD38, CD3D, CD3E, CD40LG, CD5, CD59, CD72, CD83, CDC14A, CDC7, CDH17, CDH23, CDH26, CDIP1, CDK5RAP2, CDKN1A, CEACAM19, CEBPA, CELSR1, CEP55, CFAP221, CFAP263, CFAP418, CFAP73, CFAP99, CGN, CH25H, CHIT1, CHRM4, CHRNA1, CHRNA2, CIT, CLC, CLCN4, CLEC10A, CLEC11A, CLEC2D, CLEC5A, CLIC2, CLN8, CLSPN, CLSTN3, CLU, CNIH3, CNST, COA1, COL1A1, COL23A1, COL4A1, COL4A2, COL8A2, CPVL, CRACDL, CRTAM, CSF1, CSF1R, CSF2, CSGALNACT2, CSPG4, CST6, CSTA, CTNS, CTSF, CTTNBP2, CXCL9, CXCR5, CYB5R2, CYBB, CYGB, CYP19A1, CYP1A1, CYP1B1, CYP2R1, CYP2U1, CYP3A7, CYTL1, DAB2, DAGLA, DBF4, DCDC2, DCSTAMP, DCTN1, DDR1, DDX50, DEF6, DEFB1, DERPC, DGKA, DHDH, DHRS1, DHRS13, DHRS7B, DHTKD1, DKK2, DMXL1, DNAAF3, DNAI3, DNAJC6, DNASE2B, DNMT1, DOCK3, DPEP3, DTX3, DUS4L-BCAP29, E2F2, E2F6, E2F7, EBF4, ECSCR, EDA, EEPD1, EGF, EGFL8, ELAPOR1, ELFN1, ELK1, EMC3, EME1, EMILIN1, EML6, EMP1, ENG, ENGASE, ENPP3, ENPP6, EPB41L3, EPCAM, EPHB2, ERC1, ERCC6, ERFL, ERGIC2, ERI1, ERRFI1, ESPN, ESYT1, EVC, EVL, F2R, FADS1, FAM110B, FAM114A1, FAM135A, FAM20C, FAM47E, FAM53B, FAM81B, FANCE, FARP1, FARSA, FBN1, FBP1, FBXO15, FCER2, FCGR1A, FCGR2B, FCHO1, FCRL1, FCRL2, FCRLB, FER1L5, FER1L6, FES, FGFBP1, FGFR1OP2, FGFRL1, FHL2, FHOD1, FKBP11, FLNA, FLRT2, FLT1, FLVCR2, FOLR2, FRMD3, FRY, FTSJ1, FUCA1, FZD3, G6PD, GABRA4, GAD1, GAREM1, GATA1, GATM, GBP4, GCH1, GCLC, GCLM, GDF15, GFRA2, GNAZ, GNGT2, GOLGA8B, GORAB, GPATCH2, GPD1, GPR15, GPR25, GPR35, GPR68, GPR85, GPX2, GRHL1, GRHL2, GRIP1, GSR, GSTM2, GTF2H2, H2BC21, H3-7, HACL2, HAMP, HCFC1, HCK, HCST, HDAC10, HDAC5, HDAC7, HEY1, HFE, HIP1, HK2, HLA-C, HMGB2, HOMER1, HPGD, HSD17B2, HTRA4, HUWE1, ICAM4, IDH1, IFI27, IL17A, IL17RA, IL18, IL19, IL24, IL2RA, IL33R, IL3RA, IL7, INPP5F, INPP5J, INSIG1, IQSEC3, IRF5, ISCA2, ITGA11, ITGA2, ITGAL, ITGB7, ITIH5, ITK, ITSN1, JDP2, KBTBD3, KCNAB1, KCNH2, KCNH4, KCP, KCTD15, KCTD19, KDM1A, KIAA0408, KIAA0930, KIF22, KIF24, KIF2C, KIT, KLF9, KLHDC8B, KLHL29, KPRP, KRT36, KRT79, L1TD1, L3MBTL3, LACC1, LAIR1, LAMB1, LARP6, LBH, LCN8, LDLRAP1, LENG9, LGALS1, LIMA1, LIN37, LMO7, LPAR3, LPAR5, LPAR6, LPIN3, LRP3, LRP5, LRP8, LTA, LTBP3, LTK, LXN, LY86, LY96, LYSMD2, LYZ, MAD1L1, MADD, MAFF, MAFG, MAK, MAP3K20, MCAM, MEP1A, METTL6, MFSD2B, MGLL, MGST1, MKI67, MLF1, MMP12, MMP2, MN1, MOB3B, MPHOSPH6, MPHOSPH9, MPIG6B, MRC1, MRPS23, MS4A1, MS4A6A, MSANTD3, MSC, MSMB, MUC5AC, MVB12B, MYL9, MYLIP, MYO15A, MYO5C, MYO7B, MYOF, MYOZ1, N4BP2, NBN, NBPF15, NCAPH, NDUFA7, NEK6, NEURL2, NFAM1, NFIA, NIBAN2, NINL, NKD2, NNAT, NOL3, NOL4L, NPAS2, NPIPA3, NPIPA5, NPR1, NPR2, NQO1, NR1H3, NR4A1, NRBP2, NRG1, NRN1, NRP1, NT5DC2, NT5DC4, NUDT4, NUP188, NUSAP1, NXF2, OBSCN, OCLN, OGFRL1, OLAH, OLFM1, OPRK1, OPTN, OR2A7, OR6N1, OR6N2, OR8G5, OSBPL10, OSGIN1, OTUB2, OTUD7A, OXA1L, P2RX5, P2RY6, P3H1, P4HA3, PALLD, PALM2AKAP2, PAQR5, PARD3B, PARVA, PC, PCARE, PCDH11X, PCSK6, PDE1B, PDE3B, PDGFB, PDLIM2, PDLIM4, PDPN, PEG10, PFDN1, PFKP, PFN2, PGBD5, PGD, PHKA1, PHKB, PID1, PIK3CB, PIK3IP1, PILRA, PIP5KL1, PIR, PKD1L1, PKDCC, PKIB, PKN1, PKP2, PLA2G2D, PLA2G7, PLAAT1, PLAAT5, PLCL2, PLEKHA2, PLEKHA4, PLEKHF1, PLEKHF2, PLEKHG4, PLTP, PLXNA1, PMEL, POLE2, POLR2J2, POLR2K, PORCN, POU2F2, PPBP, PPFIA1, PPIAP59, PPM1H, PPP1R14C, PPRC1, PRC1, PRCP, PRKAR1B, PRKAR2B, PRKCA, PRL, PROSER2, PROX1, PRR12, PRSS33, PRTN3, PRXL2A, PSAP, PSPH, PTBP2, PTGER4, PTGIR, PTK2B, PTMS, PTPN13, PTX3, PXMP2, RAB11FIP4, RAB17, RAB9A, RAD54B, RAD54L, RAPGEF4, RARG, RARRES1, RASA4, RASA4B, RASAL1, RASAL2, RASAL3, RASGRP1, RASGRP2, RASL11A, RB1, RBP4, RBPMS2, RCBTB2, RETN, REV1, RGL1, RGL3, RGPD5, RGS18, RGS19, RHBDD2, RHOB, RHOBTB3, RHOD, RIN1, RINL, RMDN3, RMI2, RNASE4, RNASET2, RNF103-CHMP3, RNF112, RNF125, RNF144B, RNF157, RPGRIP1, RPH3A, RPL22L1, RPL23, RPP25, RPS24, RPS6KA2, RRM2, RRM2B, RTL5, RTL6, RTN2, RUNDC3A, S100A3, S100A8, S100B, S1PR2, SAMD14, SAP25, SCD, SCIN, SCN4B, SDK2, SEC24D, SEL1L3, SELENOK, SELENON, SELP, SEMA4C, SEMA6B, SERPINA9, SERPINB2, SERPINB6, SESN3, SEZ6L2, SF3B6, SFMBT2, SGIP1, SH2D1A, SH2D2A, SH3PXD2B, SH3RF1, SHF, SHISA4, SIGLEC16, SIRPG, SIX4, SKA3, SKAP1, SLA, SLAMF1, SLAMF6, SLC11A2, SLC12A2, SLC12A8, SLC16A6, SLC19A1, SLC1A1, SLC1A5, SLC35F6, SLC37A2, SLC38A5, SLC44A1, SLC48A1, SLC49A3, SLC7A11, SLC7A2, SLC9A5, SMARCA4, SMIM10, SMIM3, SMPDL3A, SNAI3, SNAPC2, SNTA1, SNX12, SNX25, SNX7, SOCS2, SOX4, SPAG6, SPATA25, SPATA6L, SPATC1L, SPIN4, SPOCD1, SPRY1, SPRY2, SPSB1, SPTA1, SRD5A1, SRD5A3, SRPX, SRRM2, SRXN1, SSBP3, SSR1, ST3GAL5, ST6GALNAC6, STAB1, STARD5, STAT5A, STING1, STK24, STK32B, STON2, STOX2, STX1B, STX6, STXBP2, SUSD1, SUSD5, SUV39H2, SYBU, SYNE2, SYNJ2BP, SYNPO, SYT17, SYT4, SYT5, SYTL5, TACC2, TACSTD2, TAPT1, TBC1D3D, TBC1D3F, TCEA3, TCN2, TDRD9, TENM4, TENT5C, TEX9, TFDP2, TFF3, TG, TGFB1, TGFB2, THBS1, THRA, TIFAB, TIPARP, TIPE3, TLR10, TLR7, TM4SF19, TMA7, TMC8, TMEM37, TMEM45B, TMEM91, TMEM97, TMIGD3, TMT1A, TNFAIP2, TNFAIP6, TNFRSF13B, TNFSF10, TNFSF18, TNFSF4, TNNT2, TOLLIP, TOMM34, TOMM7, TPD52L1, TPM2, TPRA1, TPSB2, TRABD2A, TRH, TRHDE, TRIM44, TRIM9, TRPC6, TSKU, TSPAN1, TSPAN4, TSPOAP1, TTLL5, TTN, TUBA1A, TUBB2A, TUBB8, TXNRD1, TYW2, U2AF1L4, UBL4A, UQCC5, UQCRB, USP19, UTS2, VAV1, VCL, VEGFD, VGLL3, VILL, VMA12, VMAC, VRK2, VWA7, VWF, WASHC1, WDR27, WFIKKN2, WSCD2, WWTR1, XKR6, XYLT1, YPEL4, ZBTB42, ZC3H10, ZDHHC2, ZDHHC23, ZMYM3, ZNF117, ZNF136, ZNF154, ZNF318, ZNF319, ZNF354A, ZNF366, ZNF382, ZNF395, ZNF425, ZNF442, ZNF503, ZNF587, ZNF703, ZNF780B, ZNF831, ZNF839, ZNF860, ZNF883, ZSCAN5A

Column: 12931_2023_2438_MOESM9_ESM.xlsx-Sheet9-Blood_Cigarette_vs_cotrols
Caption: including pack year history, cotinine concentration, and multiple blood cell population counts (Supplemental Tables **9**)  Supplementary Table 9
Genes (20): CD80, CSTA, ERGIC2, FCRL2, MOB4, POLR2K, RPL22L1, RPL26L1, SF3B6, SHLD3, TMA7, TMEM126B, UGT2B17, UQCRB, UTS2, ZCCHC10, ZFAND1, ZNF254, ZNF404, ZNF860

Column: 12931_2023_2438_MOESM9_ESM.xlsx-Sheet7-Unnamed_1
Caption: including pack year history, cotinine concentration, and multiple blood cell population counts (Supplemental Tables **9**)  Supplementary Table 9
Genes (7): CHRNA2, CPAMD8, NEFH, PPM1H, RIN1, SLC6A12, WASHC1

Column: 12931_2023_2438_MOESM9_ESM.xlsx-Sheet7-Unnamed_2
Caption: including pack year history, cotinine concentration, and multiple blood cell population counts (Supplemental Tables **9**)  Supplementary Table 9
Genes (11): ACY3, CTTN, EGF, FCAR, H3C10, LCN8, NEURL1, PCYT1B, RBPMS2, SELP, WARS1

Column: 12931_2023_2438_MOESM9_ESM.xlsx-Sheet5-Sputum_Cigarette_vs_Controls
Caption: including pack year history, cotinine concentration, and multiple blood cell population counts (Supplemental Tables **9**)  Supplementary Table 9
Genes (37): ALDH18A1, AOC3, BACE2, BCL9L, CADPS2, CALD1, CCL15, CCN4, CHRNA1, CYP3A7, ENPP3, FARP1, FBN1, FBXL2, GABRA4, GOLGA8B, KLHDC8B, LPAR3, LYZ, MVB12B, OPRK1, PHKA1, PKDCC, PLAAT1, PRKAR2B, RASGRP1, RBP4, RNF103-CHMP3, RNF125, RPGRIP1, SCD, SKAP1, SNX7, TCEA3, TFDP2, TRHDE, VGLL3

Column: 12931_2023_2438_MOESM9_ESM.xlsx-Sheet5-Unnamed_1
Caption: including pack year history, cotinine concentration, and multiple blood cell population counts (Supplemental Tables **9**)  Supplementary Table 9
Genes (16): ACE, APP, CD101, CEBPA, CLCN4, CYB5R2, DNAJC6, DNASE2B, GCLC, KRT79, MRC1, MYO15A, PCARE, SLC1A5, WFIKKN2, ZNF366

Column: 12931_2023_2438_MOESM9_ESM.xlsx-Sheet5-Unnamed_2
Caption: including pack year history, cotinine concentration, and multiple blood cell population counts (Supplemental Tables **9**)  Supplementary Table 9
Genes (40): ABI3, ADORA2B, AHRR, AK8, ARMH1, CDK5RAP2, CELSR1, COL23A1, CTTNBP2, CYP1A1, CYP1B1, DKK2, EMILIN1, FADS1, FAM20C, FLT1, FUCA1, GPR68, HNRNPA1L2, IL24, KIAA0930, LACC1, LPAR6, LRP3, LRP5, MGST1, NQO1, P2RY6, PDLIM4, PDPN, PIR, PRSS33, RASAL1, S1PR2, SEMA4C, SEMA6B, SNAI3, THBS1, TIPE3, XYLT1

Column: 12931_2023_2438_MOESM9_ESM.xlsx-Sheet5-Unnamed_3
Caption: including pack year history, cotinine concentration, and multiple blood cell population counts (Supplemental Tables **9**)  Supplementary Table 9
Genes (47): BCL11B, BICDL1, C3, CAMP, CASZ1, CCL5, CCR4, CD2, CD3E, CD40LG, CD5, CD72, CD80, CLEC2D, CSF2, CSPG4, CXCR6, EXOC3L4, F2R, GPR171, H2BC18, HAMP, HFE, IFI27, ITK, ITLN1, KCNH4, LPAR5, LTA, MADD, NR1H3, P2RX7, PLA2G2D, PLA2R1, PLTP, RARRES1, RGS16, RNASE4, SAMD3, SH2D2A, SLFN12L, SYNE2, SYNPO, TCN2, TENT5C, TMEM200A, TSPAN4

Column: 12931_2023_2438_MOESM9_ESM.xlsx-Sheet4-Sputum_Ecigs_vs_Cigarettes
Caption: including pack year history, cotinine concentration, and multiple blood cell population counts (Supplemental Tables **9**)  Supplementary Table 9
Genes (97): ACOT11, ADORA2B, AHRR, AK8, AKR1C3, ALOX15B, ANGPTL6, ATP6V0D2, BCL11A, BUB1B, CCL2, CCL7, CD109, CD1A, CD1B, CD226, CDK5RAP2, CELSR1, CLEC10A, CLEC5A, COL23A1, COL4A2, CPA3, CSF1, CST6, CTTNBP2, CXCR5, CYGB, CYP1A1, CYP1B1, CYTL1, DCSTAMP, DKK2, ELFN1, EMILIN1, EPHB2, FCGR2B, FCRLB, FLRT2, FLT1, FUCA1, GCLM, GFRA2, GPR35, GPR68, HSD17B2, IL24, INSIG1, ITGA11, KCTD15, LPAR6, LRP5, MGST1, MKI67, MMP12, MMP2, MSC, NQO1, NRG1, OR6N1, OSGIN1, P2RY6, PDGFB, PDLIM4, PDPN, PID1, PIR, PKIB, PLA2G7, PRCD, PTGIR, RASAL1, RTL5, S100B, SEMA4C, SEMA6B, SERPINB2, SH3PXD2B, SH3RF1, SHF, SLC12A8, SLC48A1, SLC7A11, SMIM3, SNAI3, SPRY2, SPSB1, SRPX, STOX2, TDRD9, TIPE3, TM4SF19, TSKU, UCK2, VWF, XYLT1, ZNF366

Column: 12931_2023_2438_MOESM9_ESM.xlsx-Sheet4-Unnamed_1
Caption: including pack year history, cotinine concentration, and multiple blood cell population counts (Supplemental Tables **9**)  Supplementary Table 9
Genes (10): CLCN4, CYP19A1, DNAJC6, DNASE2B, GCLC, KRT79, LIMS2, PCARE, PRXL2A, WFIKKN2

Column: 12931_2023_2438_MOESM9_ESM.xlsx-Sheet4-Unnamed_2
Caption: including pack year history, cotinine concentration, and multiple blood cell population counts (Supplemental Tables **9**)  Supplementary Table 9
Genes (51): ACKR3, ADAMTS15, ALDH18A1, AOC3, ARHGAP24, CADPS2, CAMP, CCDC144A, CD72, CEACAM19, CSPG4, CYP3A7, EDA, ENPP3, ENPP5, ERRFI1, FARP1, FGF10, GPR85, IFI27, ITIH5, KLHDC8B, LAMB1, LPAR3, LYZ, MVB12B, NALCN, OPRK1, PDGFD, PKP2, PLAAT1, PROX1, RASL11A, RBP4, RNASE4, RND3, RPGRIP1, SAP25, SCD, SHROOM3, SKAP1, SLC19A3, SNX7, SPRY1, TCEA3, TLR7, TMT1A, TPD52L1, TPPP, TRHDE, VGLL3

Column: 12931_2023_2438_MOESM9_ESM.xlsx-Sheet4-Unnamed_3
Caption: including pack year history, cotinine concentration, and multiple blood cell population counts (Supplemental Tables **9**)  Supplementary Table 9
Genes (10): CCL4, CD2, HFE, IL17A, LTK, PLA2G2D, PTX3, TMEM37, TNFSF4, ZNF831

Column: 12931_2023_2438_MOESM9_ESM.xlsx-Sheet4-Unnamed_4
Caption: including pack year history, cotinine concentration, and multiple blood cell population counts (Supplemental Tables **9**)  Supplementary Table 9
Genes (7): ATP8B4, EEPD1, GPR15, NT5DC2, RARG, SDC2, TIFAB

Column: 12931_2023_2438_MOESM6_ESM.xlsx-Sheet1-Genes
Caption: our findings with published proteomics studies of the sputum of tobacco users [32], [35], [3**6**]  Supplementary Table 6
Genes (24): ACTN1, AGR2, AK1, ALDH3A1, B2M, C3, CD59, CLU, CSF1R, FUCA1, G6PD, LYZ, MSMB, NQO1, PGD, PRTN3, PSAP, RBP4, RNASE4, S100A8, SMPDL3A, TFF3, TPM2, VCL

Column: 12931_2023_2438_MOESM1_ESM.xlsx-Sheet1-Unnamed_0
Caption: pool and run as one sample on an Illumina HiSeq 2500 as paired end **1**  Supplementary Table 1
Genes (13): ACTB, ADORA2B, AHRR, CSF1, GAPDH, HPRT1, LPAR6, NRP1, PMEL, SERPINB2, SPOCD1, TBC1D3F, THBS1

Column: 12931_2023_2438_MOESM5_ESM.xlsx-Sheet1-Cigarette_Smokers_Vs_Controls_Both_Compartments
Caption: of these 270 genes, 2 (THBS1 and SPOCD1, (Supplemental Fig. 1 and Supplemental Table **5**)  Supplementary Table 5
Genes (27): ARHGEF5, CCDC126, CDIP1, DERPC, DHRS1, EGFL8, ERGIC2, FCRL2, FRMD3, GSTM2, HMGB2, IL3RA, IQSEC3, OSBPL10, PLEKHF2, PRR12, RGPD5, S100A8, STX1B, SYNJ2BP, TG, TMC8, TPM2, UQCRB, UTS2, ZNF587, ZNF703

Column: 12931_2023_2438_MOESM5_ESM.xlsx-Sheet1-Unnamed_2
Caption: of these 270 genes, 2 (THBS1 and SPOCD1, (Supplemental Fig. 1 and Supplemental Table **5**)  Supplementary Table 5
Genes (227): ABI3, ACAD8, ACE, ACO1, ACRBP, ADORA2B, AGR2, AHRR, AK1, AK5, AK8, AKR1C3, ALDH18A1, ALDH3A1, ANGPTL6, ANXA11, AOC3, APOC1, APP, ARHGEF10, ARHGEF35, ASAP1, ATP9A, AWAT2, B2M, BACE2, BAHCC1, BCL9L, BMP2K, BPIFB1, C3, CALD1, CAMK1, CAMP, CASZ1, CCDC102B, CCDC85B, CCL15, CCL24, CCL4, CCL5, CCN4, CCNA2, CCND2, CCND3, CCR6, CD101, CD163L1, CD226, CD3D, CD5, CD59, CD72, CDC14A, CDK5RAP2, CEBPA, CELSR1, CFAP418, CFAP73, CHRM4, CHRNA1, CLCN4, CLEC10A, CLIC2, CNST, COL23A1, COL8A2, CPVL, CSF1R, CSPG4, CTTNBP2, CXCR5, CYB5R2, CYBB, CYP19A1, CYP1A1, CYP1B1, CYP2R1, CYP2U1, DAGLA, DHRS7B, DKK2, DNAJC6, DNASE2B, ECSCR, EME1, EMILIN1, ENPP3, ERI1, EVL, F2R, FAM135A, FAM20C, FARP1, FARSA, FBN1, FCRLB, FLT1, FLVCR2, FUCA1, G6PD, GABRA4, GBP4, GCH1, GCLC, GCLM, GOLGA8B, GPR68, GPX2, HEY1, HFE, HK2, HSD17B2, HTRA4, IFI27, IL17RA, IL24, IL2RA, ITK, KCNH4, KIAA0408, KIAA0930, KLF9, KLHDC8B, KRT79, LACC1, LBH, LGALS1, LPAR3, LPAR6, LRP3, LRP5, LYZ, MADD, MAP3K20, MGST1, MLF1, MRC1, MSMB, MUC5AC, MVB12B, MYO15A, MYOF, NDUFA7, NFAM1, NQO1, NR1H3, NRG1, NT5DC2, P2RY6, P3H1, PC, PCARE, PDLIM4, PDPN, PGD, PIR, PKDCC, PLA2G2D, PLEKHA2, PLTP, PRCP, PRKAR2B, PRSS33, PSAP, RASA4, RASA4B, RASAL1, RASGRP1, RBP4, RCBTB2, RNF103-CHMP3, RNF125, RNF157, RPP25, RRM2, S100B, S1PR2, SCD, SEMA4C, SEMA6B, SFMBT2, SH2D1A, SKAP1, SLAMF1, SLC11A2, SLC12A8, SLC1A5, SLC48A1, SMPDL3A, SNAI3, SNX25, SPAG6, SPATA25, SPRY1, SPTA1, SRD5A1, SRD5A3, STAT5A, STING1, SUSD1, SYNE2, SYNPO, TBC1D3D, TCEA3, TCN2, TFDP2, TFF3, TIFAB, TIPE3, TMEM91, TMIGD3, TNFSF18, TNNT2, TPRA1, TRH, TRIM9, TSPAN1, TSPAN4, TUBB8, VGLL3, WFIKKN2, XYLT1, ZNF117, ZNF319, ZNF366, ZNF395
